Paper: PMC9420153
Source: Rummagene, which extracts columns of genes from supplementary tables. Genes are given as human symbols even where the study used another organism, and not in the table's order.

Column: 41420_2022_1166_MOESM1_ESM.docx-2-Gene
Caption: were verified to be involved in sepsis-associated ALI/ARDS. The levels of MPO-DNA complex (Fig. **1**)  Supplementary Table
Genes (11): METTL14 YTHDC2 METTL3 YTHDC1 ALKBH5 FTO YTHDF2 SIRT1 WTAP YTHDF3 YTHDF1
